Paper: PMC12794239
Gene lists read by software from the paper's tables and supplementary files (Rummagene). Names were converted to human gene symbols, whatever the organism studied; row order is not kept.

Column: main.nxml-Table_1-Code; main.nxml-Table_3-Formulation_code; main.nxml-Table_4-Unnamed_0
Genes (5): F7 ATP5PF F3 F2 F5
